Source: Rummagene, which extracts columns of genes from supplementary tables. Genes are given as human symbols even where the study used another organism, and not in the table's order.

Genes (10): ACSL1, ARPC1A, BMP4, CDC45, DAXX, GDF6, HPRT1, MYLK, OR2D3, TUBB4B
Column: peerj-08-9203-s002.docx-0-Gene
Caption: ACSL1, TUBB2C, and DAXX as the top 10 differentially expressed genes in simulated hyperphosphatemia (**Table S1**)  Top ten differentially expressed genes in simulated hyperphosphatemia  Click here for additional data file

Paper: PMC7307556
